Paper: PMC4960687
Gene lists read by software from the paper's tables and supplementary files (Rummagene). Names were converted to human gene symbols, whatever the organism studied; row order is not kept.

Column: 13040_2016_Article_102.nxml--Gene_symbol
Caption: where the corresponding UniProt identifiers were resolved using the “Retrieve/ID mapping” UniProt tool (Table **3**)  Gene symbols and corresponding UniProt identifiers, (resolved via the “Retrieve/ID mapping” tool), for the core circadian componentsCLOCKARNTL/BMAL1CRY1CRY2NPAS2PER1PER2
Genes (6): CLOCK CRY1 CRY2 NPAS2 PER1 PER2

Column: 13040_2016_102_MOESM1_ESM.docx-0-Entrez_Gene_Name_from_Kaneko
Genes (14): ACE ADAM33 ADRB2 CTLA4 EDN1 GSTM1 GSTP1 HHIP IL13 IL1B NOS3 TGFB1 TLR4 TNF

Column: 13040_2016_102_MOESM1_ESM.docx-1-Entrez_Gene_Name_from_Kaneko_1
Genes (6): ACE ADRB2 CAT GSTT1 MBL2 NOS3

Column: 13040_2016_102_MOESM1_ESM.docx-2-Entrez_Gene_Name_from_Kaneko_1
Genes (12): CCL5 HLA-DQB1 HLA-DRB1 IFNG IL10 IL12B IL1B IL4 TLR2 TLR9 TNF VDR
